Paper: PMC6398951
Gene lists read by software from the paper's tables and supplementary files (Rummagene). Names were converted to human gene symbols, whatever the organism studied; row order is not kept.

Column: v1.xml-Table_1-Gene
Genes (6): ADRB2, BBS2, SDC3, LEPR, ENPP1, PPARG
